Source: Rummagene, which extracts columns of genes from supplementary tables. Genes are given as human symbols even where the study used another organism, and not in the table's order.

Genes (13): TSHZ1, CGA, TBX1, MPG, TGM2, GCA, GAA, PCYT1A, AGA, FBN2, ATM, GLS, ITGA2B
Column: pntd.0013610.s001.docx-0-Anticodon

Paper: PMC12551961
